Paper: PMC12331904
Source: Rummagene, which extracts columns of genes from supplementary tables. Genes are given as human symbols even where the study used another organism, and not in the table's order.

Column: 44172_2025_Article_481.nxml-Table_1-Subcenter_index; 44172_2025_481_MOESM1_ESM.pdf-0-EMS; 44172_2025_481_MOESM1_ESM.pdf-1-Subcenter
Genes (6): C7, C6, C2, C4A, C5, C3
